Source: Rummagene, which extracts columns of genes from supplementary tables. Genes are given as human symbols even where the study used another organism, and not in the table's order.

Genes (5): DMPK, ERMAP, MAP3K14, MB, NDUFB6
Column: pcbi.1004046.s020.csv--Species1; pcbi.1004046.s020.csv--Species2
Caption: 1,113 interactions among variants. The dataset used for our analyses is available in Data **S2**  Experimental dataset.(CSV)  Click here for additional data file

Paper: PMC4335062
